Gene lists read by software from the paper's tables and supplementary files (Rummagene). Names were converted to human gene symbols, whatever the organism studied; row order is not kept.

Genes (35): IL9, IL17F, IL31, IL11, IL23A, IL17D, IL5, IL6, IL36RN, IL2, IL12B, IL4, CXCL8, IL15, IL1B, IL1RN, IL19, IL16, IL22, IL25, IL17C, IL17B, IL24, IL38, IL7, IL33, IL17A, IL20, IL26, IL13, IL10, IL12A, IL27, IL1A, IL21
Column: 12864_2015_Article_2206.nxml--Interleukins
Caption: A total of 40 interleukin genes were predicted from the Tasmanian devil genome (Table **1**)  Summary table of cytokine, immunoglobulin and T-cell receptor sequences identified in Tasmanian devilTNFLTALTBTNFSF4CD40LGFASLGCD70TNFSF8TNFSF9TNFSF10TNFSF10LTNFSF11TNFSF13LaTNFSF13BTNFSF14TNFSF15TNFSF18EDAInterferonsIFNA1aIFNA2aIFNA3aIFNA4aIFNBIFNGIFNL1aIFNL2aAdditional CytokinesCNTFCSF1CSF2CSF3CTF1KITLGLIFOSMSLC11A1SPP1TGFB1TGFB2TGFB3VEGFA

Genes (37): IFNL2, CSF3, TNFSF4, TNFSF14, SPP1, IFNB1, TGFB1, TNF, TNFSF10, IFNA4, TNFSF13B, TNFSF18, CTF1, IFNA1, TNFSF8, CD40LG, IFNA2, LTA, EDA, FASLG, VEGFA, CD70, LTB, CSF2, IFNL1, CNTF, TGFB3, IFNG, SLC11A1, TNFSF9, TNFSF11, TGFB2, OSM, CSF1, LIF, KITLG, TNFSF15
Column: 12864_2015_Article_2206.nxml--TNF_family

Genes (42): TNFSF14, CCL27, CD40LG, IL1A, TNFSF10, OSM, TGFB3, TNFSF9, CCL19, IL25, CSF1, LTB, LIF, CCL24, IL1B, TNF, TGFB2, IL17D, IL6, CCL28, IL27, IL5, CXCL8, CXCL14, NCOR2, CTF1, TXLNA, FASLG, TNFSF13, CXCL9, CXCL13, CXCL17, IL10, IL16, CXCL12, IL1RN, TGFB1, SPP1, VEGFA, CCL25, CCL21, SLC11A1
Column: 12864_2015_2206_MOESM3_ESM.csv--Unnamed_0

Genes (62): CXCL13, CCL5, CXCL6, IL22, IFNG, CCL4L1, IFNA17, CCL21, IFNA6, IFNA16, IFNA4, PF4V1, IFNA8, CCL15, IFNA1, CCL4L2, IFNA14, IFNA7, CCL1, IFNB1, CXCL2, CCL23, CCL16, CCL17, CCL7, CCL14, CXCL3, CCL27, CXCL11, IFNE, CCL11, XCL1, IFNW1, PPBP, CCL28, CCL18, CCL4, IFNA2, IFNA10, CCL2, IFNA21, CXCL8, CCL8, CXCL14, CCL20, CXCL10, CXCL5, IFNA5, CCL3, IFNK, CCL22, XCL2, CXCL17, CCL19, PF4, CCL24, CXCL16, CXCL1, CXCL12, CCL26, IL18, CXCL9
Column: 12864_2015_2206_MOESM1_ESM.csv--Name

Paper: PMC4662006
